Source: Rummagene, which extracts columns of genes from supplementary tables. Genes are given as human symbols even where the study used another organism, and not in the table's order.

Genes (18): CSF1, EGF, EGFR, FGF4, FGF7, HBEGF, HGF, IGF1, IGF2, KDR, KIT, KITLG, NTF4, PDGFA, PDGFB, TGFB1, VEGFA, VEGFD
Column: pone.0138192.s002.docx-0-Gene_Name
Caption: factors and proteins involved in regulation of cytoskeleton, cell adhesion and extracellular matrix organization (**S2 Table**)  Effect of embelin on metastasis regulatory proteins (relative units of expression) and pathways.(DOCX)  Click here for additional data file

Paper: PMC4574062
